Source: Rummagene, which extracts columns of genes from supplementary tables. Genes are given as human symbols even where the study used another organism, and not in the table's order.

Genes (7): B2M, ESR1, ESR2, ESRRA, ESRRB, ESRRG, GPER1
Column: EHP-117-175.nxml--Gene
Caption: ERRγ; we used β2-microglobulin (β2M) as a reference gene. Primer sequences are listed in **Table 1**  Human gene-specific primers for quantitative real-time reverse-transcriptase PCRESR1ESR2ESRRAESRRBESRRGGPR30B2M

Paper: PMC2649216
